Paper: PMC5027688
Gene lists read by software from the paper's tables and supplementary files (Rummagene). Names were converted to human gene symbols, whatever the organism studied; row order is not kept.

Column: ejhg201643x1.docx-0-Gene
Caption: Click here for additional data file
Genes (33): GUSB, ALPL, AGA, IDUA, PEX1, SLC12A6, HEXA, ELP1, BCS1L, RARS2, MCOLN1, NBN, ARSA, ASS1, POLG, TCIRG1, CLN3, ASPA, ARSB, VRK1, ATM, HSD17B4, PMM2, DLD, SMN1, GALC, CRTAP, DHCR7, CLN5, SLC17A5, ALDH3A2, PKHD1, NPHS1
